Paper: PMC3287940
Gene lists read by software from the paper's tables and supplementary files (Rummagene). Names were converted to human gene symbols, whatever the organism studied; row order is not kept.

Column: 1753-6561-5-S9-S98.nxml--Q1
Caption: single statistic. Further test statistics did not further increase power (results not shown). Table **3**  Summaries of repeatable significant results over 200 data setsGeneBUD13SLC22A1SEPT1CYP3A43TOB2NF2NUP188OR10T2C16ORF55ICAM4LOC1001316MYCBPWBP1MUC3ACNGA3GTSE1MMP27PIK3R2TAAR5
Genes (18): KRT75, KDR, E2F2, ELAVL4, VEGFA, GRK1, MAP2K6, FLT1, HIF1A, CETP, ZNF713, HIF3A, FLT4, ARNT, FOXO3, KRT3, VEGFC, TERT

Column: 1753-6561-5-S9-S98.nxml--Q1B
Genes (17): PRKCH, OR6C4, ETV6, KRT75, FLT4, ELAVL4, ALX4, TERT, HIF1A, E2F2, FLT1, KDR, ARNT, VEGFA, HIF3A, VEGFC, ZNF713

Column: 1753-6561-5-S9-S98.nxml--Q4
Genes (19): LRP4, FOXO3, VEGFC, HAS3, EPHB1, FNDC3A, RBM6, ELAVL4, H2BC21, ARNT, VEGFA, ZNF823, HIF1A, FLT1, GRIA4, FLT4, HIF3A, KDR, MAP2K7

Column: 1753-6561-5-S9-S98.nxml--Unnamed_6
Genes (18): SREBF1, VNN1, OR5B2, BCHE, INSIG1, PTGIS, RARB, VLDLR, GCKR, UNC45B, METTL2B, SIRT1, PDGFD, MUC19, LPL, VWF, ZNF518B, ZNF568

Column: 1753-6561-5-S9-S98.nxml--Unnamed_8
Genes (17): ICAM4, NF2, OR10T2, MUC3A, SEPTIN1, GTSE1, BUD13, MYCBP, CYP3A43, PIK3R2, WBP1, CNGA3, TAAR5, MMP27, TOB2, SLC22A1, NUP188
